Source: Rummagene, which extracts columns of genes from supplementary tables. Genes are given as human symbols even where the study used another organism, and not in the table's order.

Genes (8): POLG, SYNJ1, LRRK2, VPS13C, DNAJC13, MAPT, EIF4G1, PRKN
Column: CRIG2020-8813344.nxml--Genes
Caption: that the patient II.5 has 240 variants of which 14 were functional missense mutations (**Table 1**)  Functional mutations obtained by 25 gene-panel NGS in patient II.5DNAJC13EIF4G1PARK2LRRK2VPS13CPOLGMAPTSYNJ1

Paper: PMC7732378
